Paper: PMC4590804
Source: Rummagene, which extracts columns of genes from supplementary tables. Genes are given as human symbols even where the study used another organism, and not in the table's order.

Column: JPHAR2013-418346.nxml--Formulations
Caption: VAL contents were also within the limits and the stability data was given in **Table 3**  Stability studies for VAL liquid filling formulations (0–6 M) at room temperature0 monthF4F5F6F7F8F9
Genes (5): F8, F7, F9, ATP5PF, F5
